Source: Rummagene, which extracts columns of genes from supplementary tables. Genes are given as human symbols even where the study used another organism, and not in the table's order.

Genes (76): KCNIP1 GLUL GALNT5 TNF AIFM1 CYLD TNFRSF17 PIDD1 TNFRSF8 FUS COMMD4 FAF1 DEFB1 OGA RIPK1 PVR RAB25 RIPK3 PPID MACO1 PYGL DPYSL4 FOXI1 CAPN1 CASP8AP2 TRAF2 TNFRSF1B BIRC3 FASLG TNFRSF4 CAPN2 C1orf159 DNAAF19 PPIA PARP2 CAPN5 SPATA2 CD40 TNFRSF1A FEM1B HSPBAP1 ATP6V1G2 NFKB1 MADD NGFR CAPN7 MYD88 SP1 BNIP3L MAG RIPK2 PARP1 BMF BEX3 GLUD1 FADD TRADD TNFRSF25 TXNL4B CAPN3 CAPNS1 DENND4A IKBKG BID EDA2R GRB2 SYCP2 TMEM123 BAX EIF5B CAPN6 NGF JPH3 FAS TNFSF15 TNFRSF14
Column: v1.xml-Table_1-Gene_Symbol

Paper: PMC6388629
